Paper: PMC9526692
Gene lists read by software from the paper's tables and supplementary files (Rummagene). Names were converted to human gene symbols, whatever the organism studied; row order is not kept.

Column: 18_2022_Article_4553.nxml--Proteins_μg_μg_total_proteins
Caption: Differentiation was also evaluated at the protein level, by immunostaining of COL**1**  Extracellular matrix protein evaluation by indirect ELISAGCCOL1A1COL3A1DCNFNBGLAPSPARC (× 103)SPP1 (× 103)
Genes (6): GC, COL1A1, COL3A1, BGLAP, DCN, FN1

Column: 18_2022_4553_MOESM9_ESM.xlsx-CTRLs_1way_PH05-T_PG_Genes
Caption: Supplementary file9 Table S2 List of the positive hits from the One-way ANOVA with relative multiple comparison results. Column name specification: “C: ANOVA Significant” = with “+” we indicated a positive significance; “N: -Log ANOVA p value” = the –log(2) of the one-way ANOVA p-value; “T: PG.Names” = extended name of the protein group; “T: Significant pairs” = significant comparisons calculated with Tukey’s Honestly Significant Differences (p<0.05). (XLSX 136 KB)
Genes (480): MYO1B, ATP2B4, SLC1A5, PPIL3, SIDT2, SCIN, MOXD1, LGALS3BP, AKAP9, SSH3, FABP3, VN1R5, FLOT1, SPTAN1, LTA4H, DSE, TM9SF3, EFTUD2, TXNRD1, MTOR, PTPN11, HSPD1, RPS3A, FEN1, LONP1, FLNA, WDR6, PREP, SLC12A9, SMC3, COMP, C11orf68, KIF7, PUS7, PTPRM, ITGA11, STAT1, UVRAG, SPATS2L, COL6A3, INA, ACTR3, SH2B1, KIAA1217, GOPC, TINAGL1, DAD1, HINT3, LOXL1, ACOX3, EML1, TP53BP1, TJP1, AMDHD2, WNT5A, YWHAH, EARS2, EHD1, WARS1, ACSL1, CCN2, PTPN1, TNS1, TBC1D17, UCHL1, UAP1, YTHDF3, TMEM63A, PRUNE2, UFSP2, FRMD6, NAMPT, MTHFD1L, PRPF40A, SUSD5, KRT19, ABCF3, WNK1, ABAT, SEC16A, ENDOD1, PRELP, TMPO, PAK2, PDIA3, ANP32B, ALDH4A1, PPP3CC, CEMIP, TMEM119, POLDIP2, ACADM, MSN, TFG, EMILIN1, ACOT7, PSAT1, GAPDH, OSTC, GPD1L, COL3A1, PGM3, PLPP3, NAGLU, NADK2, MAN2B1, PDGFRB, PPP1R8, SPOCK1, SLC25A12, NCBP1, PSPH, CNOT12, PPME1, ICAM1, LEPR, GUSB, TBL2, PA2G4, MARK2, COL11A1, STAM2, UBA7, USP24, RAF1, SNRPE, PFKL, ASPH, PDK1, P3H4, PLIN2, NARS1, THBS2, SORT1, TWF2, LACC1, SERPINE1, CPT1A, ATP1A1, PRKG1, XIRP1, ARIH1, FLNB, ACSS2, FBLN1, SELENON, LRP10, SYPL1, TUBB3, CSF1, AP3M1, ARL6IP5, MRC2, CRYBG1, ABCC1, COL5A1, YIPF5, SEPTIN9, ABCC3, ADH1B, NLGN4Y, LRRC59, BTN3A3, UROD, ATAD3A, SLC25A13, FN1, HMOX1, EPB41L1, MEDAG, UAP1L1, MAP1A, ISLR, CSRP2, TRIOBP, TFPI2, ACLY, MAP2K1, NNT, UBA2, MICALL2, STT3A, P4HA3, TAOK1, PLXNA2, CNN1, MT-ATP6, SAE1, BSG, CRLF1, ATP2A2, ANPEP, TARS1, CAD, SSB, FBLN2, LMF1, RPN2, GPNMB, TRIO, YWHAE, CKB, DNAJC13, AIMP1, LIN54, DPYD, HEXA, CCN1, NSUN2, PRKDC, NCSTN, ABR, RPL3, TRMT1, EI24, PSMC2, CRAT, AP1G1, TCF25, HARS1, CEPT1, LRP1, SCARB2, EHD4, EEF1G, NSF, ENPP4, WDR91, NUFIP2, TLN1, ITGA10, PTK7, PLEKHG2, QARS1, GSR, ZYX, PCK2, COL8A1, MAOA, SMS, LMNA, FKBP9, SH3D19, TSPYL2, ALAD, PKM, EPG5, STRAP, SLC9A6, RRM2B, KPNB1, HGSNAT, DAP3, UBE2V1, FBLN5, GFPT1, SH3BP4, DPYSL3, TGM2, GRAMD2B, ATP2C1, VCAN, RBM12, LRRC32, MAGED2, EIF3E, MME, HFE, MTMR9, ENDOG, ABCE1, FTL, F5, LMCD1, NLN, ITGA1, ATG9A, PLXNB2, ABCC4, FASN, SSRP1, NRP2, PCYOX1L, ADPRH, SMOC2, TUBB1, BCAP31, FHL2, AGL, SF1, ZDHHC5, CYBRD1, DYNC1H1, TLN2, ZZEF1, HECTD1, SLC44A1, FLG2, SOD2, PMPCA, SRSF3, MACF1, OLFML3, NAA15, PLXDC2, STAU1, LNPEP, IGF2R, SORBS1, STARD13, NHLRC3, KEAP1, PFKP, ME2, SRPX, TRAP1, KIDINS220, SNX6, EHD2, PWP1, MTHFD1, ZNF638, LTBP2, TMEM245, ATP11C, TIMP3, PBLD, VWA5A, PRPF19, SUB1, CD2AP, FKBP10, ERMP1, KRT18, HSPA2, ERAP2, COL6A2, STOM, SGPL1, PAPSS1, AHNAK, CDH2, AGFG1, SMCHD1, TSFM, UBR4, EIF4A2, CFH, HSP90AB1, KRT9, SLC2A1, GSPT1, ZNF207, GGT5, NEXN, LRBA, NT5DC3, KRT7, MBOAT7, YKT6, RIOX1, ADAMTS1, PPL, PPP1R13L, GSK3A, ANXA6, SLK, SEC31A, PSMD6, CYGB, ALCAM, AKR1C3, PLEKHA6, PLCD1, COL4A2, SLC3A2, USP9X, ACOX1, CARS1, ALDH6A1, CTPS1, POFUT2, RBMS2, MYADM, CSPG4, MYOF, IGF2BP1, CCT7, TNC, MXRA5, HUWE1, DPP4, COBLL1, PARD3B, UTRN, SQSTM1, PXDN, TIA1, AEBP1, TP53I11, UBLCP1, HSPG2, ATP2B1, LMAN1, CAVIN1, RXRG, SPATA20, SERPINE2, PHGDH, PDGFRA, PLEC, CD47, MTMR6, SPPL2A, B3GLCT, ASNS, GTF2I, PSMD12, CD109, HSPH1, CAPN1, DSP, CTSZ, AP1M1, TUSC3, UBL4A, ACAA2, PPP4C, COL12A1, AOX1, IDH1, FAT1, LIPA, PC, ACP2, LOXL4, SPNS1, TMBIM6, STEAP3, SDC4, EPDR1, SFT2D2, PDK3, BMP1, IFITM2, PSPC1, MOGS, RANGAP1, ACTA1, POGLUT3, BGN, ATG7, ACO1, JAGN1, CMAS, CDK6, GLB1, KLC1, PIR, MYO1D, YARS1, NFKB2, COL6A1, SLC44A2, SRP54, SELENBP1, SHMT2, GSDME, ATP6V0A1, NUP85, UBXN4, PLCB3, SAMHD1, DHCR24, MYLK, SEMA3C, HNMT, CD151, ALOX15B, CTHRC1

Column: 18_2022_4553_MOESM10_ESM.xlsx-Sheet1-T_T_PG_Genes
Caption: Supplementary file10 Table S3 DAPGs (ANOVA positive hits) were divided in four groups, specified in the first column: T8_up/T28_up = upregulated by SMG at T8/T28; T8_down/T28_down = downregulated by SMG at T8/T28. For each group a separate enrichment was performed using GeneSCF (XLSX 61 KB)
Genes (118): PRKDC, HSPG2, ZYX, COL12A1, RANGAP1, ATP2B4, ATP1A1, MYADM, DYNC1H1, TMEM119, PCYOX1L, ALOX15B, PKM, TGM2, ATP11C, PLEC, WARS1, MTOR, ALDH6A1, POFUT2, ABCC3, SUB1, PDK1, NSUN2, KRT18, STOM, CCN1, COL3A1, STT3A, TLN1, ATP6V0A1, ALCAM, LTBP2, VCAN, ENDOG, FKBP10, FLNB, LRP1, DAD1, ABR, NSF, CD47, CAD, CD151, PTPN11, FBLN5, WNK1, ATP2A2, MRC2, FBLN1, CD109, CKB, CSPG4, COL6A3, ITGA11, MSN, NCSTN, SLC44A1, ABCC1, PAK2, FLNA, SSB, ACOX1, PGM3, DSE, JAGN1, LOXL4, EHD4, ANPEP, TNC, SH2B1, EIF4A2, SLC1A5, SLC25A12, ACOX3, CEPT1, ERAP2, BCAP31, LNPEP, FKBP9, SLC44A2, TIA1, SCARB2, TUSC3, ITGA1, PLPP3, FASN, PPIL3, LOXL1, COL8A1, ICAM1, ATP2B1, OSTC, TIMP3, CRAT, SELENON, ACSL1, NLN, MTHFD1L, SNRPE, HNMT, NRP2, SORBS1, TLN2, ABCC4, MME, ALDH4A1, ACTA1, SLC2A1, SEMA3C, NCBP1, PUS7, ATP2C1, NFKB2, MACF1, LMNA, PAPSS1, COL11A1
